Paper: PMC10767609
Gene lists read by software from the paper's tables and supplementary files (Rummagene). Names were converted to human gene symbols, whatever the organism studied; row order is not kept.

Column: JEV2-13-12396-s001.xlsx-All_data-T_Gene_names
Caption: spectrometry. The full proteome as determined by mass spectrometry analysis is provided in Appendix **1**  Supporting Information  Click here for additional data file
Genes (1298): HLA-C, ACLY, DNAJA1, NOTCH2, TIGAR, MVB12A, MYRF, JPT1, PTPRB, SERPINE1, RPL23, HNRNPU, TMEM106B, SEC23A, CORO1B, PRDX2, SLC5A3, ITGB3, MGAT1, TRIM28, RPL35, ITGA2B, LAMP1, LIN7C, NUMA1, RIC8A, SGTA, KIRREL1, GNA13, NIT2, CTNND1, CHMP3, FHL2, ADAM10, SLC1A4, COL1A2, DNAJB4, HNRNPD, EPRS1, RAP2C, ZDHHC5, MAPRE1, RPL35A, TNS3, TUBA1A, ITGA2, YWHAH, PPP3CA, ADD1, DSTN, SCRIB, CHMP1B, ATP13A3, UBXN6, DDAH2, NUCLEOLIN, PIP4K2A, COPS2, NPEPPS, CTNNA1, RPS18, RPS25, PSMD8, VWF, IGF2R, PGLS, ATP8B1, TFPI, BRWD1, RRAS, NUCB1, KIF5B, ADAMTS12, STK24, GBA1, GRK6, AFDN, CMPK1, LRRC17, TBCA, DCPH1, NECTIN3, PACSIN3, SCARB1, HYCC1, RPL17, CFL1, ANO6, FN1, MRC2, EEF1B2, ANXA4, RPL5, FKBP3, PVR, NAGK, CDH11, PTPRK, PTX3, B4GALT4, RACK1, RPS24, FLOT2, TYK2, ITGB1BP1, RPL7, COPB1, CD58, HTRA3, RIPOR1, EPB41L3, CCBE1, TINAGL1, ACTN4, CCNY, MARCKS, RANGAP1, LRP1, ABCC1, KRT18, ACTG1, ACAN, CSNK1G3, MBP, FAM234A, BCAM, ADD3, SYT1, GGT5, CD55, PLIN3, ARPC3, SRC, ADSS2, CD151, DDX39B, ARF6, CSE1L, RPL27, ICAM1, HSPA5, PA2G4, APRT, MACROH2A1, HSP90B1, FMNL2, RHEB, RAB31, DCTD, STMN1, GPI, TGM2, ATP6V1B2, LTA4H, SEMA3C, AKAP12, ACP2, LIMS1, ARF4, BAG2, RPS15A, EEA1, PHLDA3, ACOT7, MYO1B, CSRP1, CNN2, GSPT1, ADAMTS7, TNFRSF10D, MMP2, RASA2, TNS2, NF2, GSTO1, LRRC57, THBS1, PSMA6, EPB41L1, TXNL1, RPL11, AIMP2, UBTD1, ARPC2, SDCBP, AP2A1, LAMA1, TTN, UCHL1, PLS3, FAP, ATP2B1, MIF, LMNA, SPTBN1, ENG, TOLLIP, QSOX2, AIDA, ANKRD50, MPP1, RTCB, GDF15, UFM1, IGF1R, ANTXR2, FLNB, CLDN12, RPS9, CDH5, RPS14, COL4A2, VCP, COPB2, CACNA2D1, TGFBR2, DLST, RALA, PSMD1, EIF3F, PXDN, LDHA, CAB39, H4C1, QPCT, ALCAM, FLOT1, CAP1, FBN2, MGAT5, HINT3, GMFB, PXN, EVA1B, HSPA8, COL8A1, MYH9, SRM, RPL8, LOXL3, TIMP1, STEAP3, NAPG, SNX9, RUVBL2, SRI, CLTC, SLC12A2, RPS23, ENAH, GRHPR, GMPPB, NPC1, PLOD3, RELL1, PLAUR, PFKP, SLC39A14, PRRC1, RPL15, CTSD, PROCR, SCAMP3, TPBG, BTN2A1, RAB14, LIX1L, YWHAE, EHD4, GNG11, GPS1, NNMT, CEMIP2, LDHB, ARL15, SRPX2, TJP1, MEAK7, SNAP23, ELOB, PDGFC, RAB7A, H3-7, NME1, PYCR3, OSTF1, TSPAN5, ITGA5, TAGLN, KRIT1, ANPEP, MMP1, DOCK10, EIF3L, RDX, ETF1, DNAJB11, MFAP2, PKP2, CDH2, VCAN, EPHB4, PSMD2, CD274, DDAH1, PTTG1IP, RPL27A, ACO1, RPL13A, ANGPT1, RUVBL1, IPO7, RSPRY1, LOXL2, RECK, STUB1, RPL10, DCUN1D3, EHD1, EPB41, EIF5, PSMC2, SSC5D, GNG12, LANCL1, TBC1D10B, FARSB, GPRC5B, RAP2A, DPYSL2, ADAM17, NUTF2, FBN1, TPI1, EVI2B, RPLP1, EHD3, BCAT1, EREG, SERPINB6, MAP2K1, GLRX, HYDIN, SPARC, COL7A1, DDX1, FERMT3, CHMP2A, TARS1, PCOLCE, APOB, COL1A1, RAP1A, LGALS3BP, TUBA1B, GRB2, COPG1, F3, IDH1, PTGES3, EIF4G1, PPP1R14B, COL4A5, TGFBI, ATP6V1A, TMSB4X, GLOD4, RPL4, CD109, DCTN1, HEG1, NARS1, HNRNPK, CTNNB1, EEF1G, DYNLT1, RPS11, TNC, VPS36, ARHGAP18, PTP4A2, VAMP5, CNP, DERA, CRTAP, CHMP1A, LASP1, CD47, ANGPTL4, PCBP1, UBE2M, RRAS2, RAB8B, PSMD7, PSMA4, CDK1, PDCD6IP, NCS1, IQGAP1, SND1, COL6A3, MCAM, JAK1, GNAI2, TKT, B4GALT1, PSMC5, CDC42BPA, FKBP1A, RPL32, VPS4A, TOM1, CYRIB, GPR149, CTDSP1, RAB1A, PARK7, YWHAZ, TUBB3, GSTP1, MGAT4B, GYG1, MYL6, HSP90AB1, RHBDF2, TJP2, MAT2A, YWHAB, FKBP4, YWHAG, THBS3, SKP1, NOTCH1, OTUB1, HSPA4, TGFB1, AGRN, FAM171A1, ANTXR1, FLNC, NEGR1, C1S, CD44, ACTR2, IL6ST, ITGA1, EZR, GNAI1, BSG, ADK, HSPA13, AHCY, PEF1, PGK1, GIPC2, CASP14, DAG1, ILK, CNRIP1, DDR2, DNM2, DYNC1H1, ATP6AP2, FASN, ULBP3, MTHFD1, PTPRG, TALDO1, GPC1, SNX33, NDRG1, OAF, CSNK1G1, LTBP3, MDH1, VAT1, XPNPEP1, LAMA2, CCT5, ARPC5, CLEC14A, RPL14, ZC3HAV1, VPS37B, TPM3, SLC19A1, GNG5, UBE2Z, SYTL4, CCDC50, PPA1, PAK2, HSPD1, CALD1, CBR1, PHLDA2, NAT10, PLEKHO2, PSMD13, DCBLD1, GLRX3, PSMD6, HTRA1, PITPNB, IMPDH2, PLOD2, PSMD3, EFR3A, RPL7A, COPZ1, ECE1, DARS1, OLFML3, G6PD, LRRN4, PLCB3, VAMP3, GIPC1, PRMT1, RHOG, BMPER, ACAT2, ARL3, ARRDC1, MICA, MAMDC2, PECAM1, ITGA6, PSME1, INHBA, MVP, QSOX1, PDCD5, SLC12A4, EHD2, DOCK9, KPNA3, MTPN, UGDH, ACSL4, RHOQ, EFNB2, SLC44A1, P3H1, YES1, ITGA11, SEC22B, PSMA3, TEK, CPNE1, DCBLD2, NECTIN2, COPA, PAM, COL5A1, CCDC80, LPP, HGS, ADAMTSL1, GAPDH, SPTAN1, CTPS1, XRCC6, RPL19, WBP2, EIF3K, RAB23, PSMB3, SERPINF1, CDC37, SRPX, SNX6, STC2, TSG101, RAD23B, RAB18, FSTL1, PDIA3, LTBP1, TAX1BP3, NAP1L4, RPL13, P4HA1, MARCKSL1, CPM, STK10, HPRT1, SRGAP1, STXBP1, ITGB6, GREM1, ALDOC, DPYSL3, NPM1, AHSA1, CCT7, SEC24D, POSTN, CLU, RAB1B, ITM2B, FAT1, PRKAR1A, LHFPL2, PLCD1, BLVRA, RPL21, PSMB1, ARPC1B, UBE2K, EFHD2, UBE2V1, RAN, CHP1, CACYBP, TAOK3, EFEMP2, GLO1, CSTB, SMS, GNG10, CLIC1, PAPPA, TTC7B, PSMD10, GPRC5C, SERPINE2, YARS1, STX12, EFEMP1, COPE, TMED10, AKR1A1, PRDX5, ALDH16A1, SH3BP4, DIAPH1, CD276, AARS1, DIP2B, NID1, VPS35, TXNDC17, MTAP, TTYH3, CCN2, UBE2L3, UBE2V2, UBA1, STX2, TUBB4B, PFN2, CEMIP, PTPRJ, TUBB, ATP1A1, TUBB8, RAP2B, RAB21, UGGT1, ANXA5, IMPA1, PACSIN2, SLC4A7, NUDT5, RPS2, NAMPT, UGP2, PLEC, RAB5B, CYGB, TUBA1C, NID2, SLC38A2, ITGB8, GMPS, RPL6, RPS5, PPFIBP1, F11R, GNB2, HLA-A, GANAB, PPP1CB, SNX13, LGALS1, TXN, RARRES1, SLC7A11, PFDN5, C12orf57, STOM, OXSR1, FRMD6, PPT1, GDI2, TMED7, USO1, C1R, RAP1B, SCRN1, NRP1, EEF1D, IGFBP7, RPL18, PTGFRN, H2AC21, RPS7, ACTR3, MME, TNFRSF10B, DBI, SAR1A, PODN, PRSS23, CCT4, HSPG2, HSPH1, EPHA2, S100A6, EVA1A, RAB13, PYGL, NF1, TFRC, LYN, EIF3I, PSMD12, MVB12B, NDRG3, RPS3A, S100A11, PGAP6, LAMTOR1, SOD1, NEDD4, PAFAH1B2, B2M, SH3GL1, TFPI2, LAMP2, ADAMTS3, MEMO1, RAB10, AK1, CYFIP1, PGM3, FYN, HEBP1, MSN, MPST, CSPG4, IPO9, NRAS, COL12A1, TNFAIP2, FABP5, HYOU1, PDGFRB, DNM1L, STK26, TLN1, CORO1C, RAB27A, PCBP2, EIF4A1, GBE1, CAND1, CLMP, MYCT1, RAB35, TWF1, CD81, PPP1CA, PGM2, ALDH1A3, KARS1, PFAS, MRGPRF, KPNA4, TGFB1I1, RPL24, IGSF8, PEBP1, PCNA, PLTP, PSMD14, PFDN4, HSPB1, DMBT1, ATP2B4, STXBP2, ITGA3, SLC2A1, ATP2C1, KPNA2, SCFD1, STRAP, FAH, PTGR1, CASK, WDR20, COL6A1, RPLP2, LAMB1, EIF3E, MELTF, RSU1, CPNE2, EGFR, COPS3, DLG1, CAPN1, RHOB, LAMB2, HSPA9, PTPRA, ACP1, COL4A1, AKR1B1, CAPNS1, ABRACL, EFNB1, ENO1, RAB5C, IARS1, FERMT2, RELN, TNPO1, BST1, SPPL2A, NUMBL, CFH, NCKAP1, CHMP5, GJA1, PARVA, EIF3A, MGAT2, WDR48, SCARB2, RPL28, CPNE3, HAPLN3, OLA1, CNDP2, LLGL1, GNB1, UBA6, ADGRL2, GNA12, WDR1, USP14, OGA, ILF2, ARHGEF7, CCT8, PDCD6, PSMC4, PLSCR3, VWA1, FMNL1, ANXA11, PKM, PSMC6, FDPS, BAIAP2, TSKU, TOM1L1, SLC16A3, IGF2BP3, RARS1, CD63, TMED9, ABHD14B, TSPAN6, THY1, GART, PDGFRA, BASP1, CAPN5, PAPSS2, PRKAA1, BMPR2, KRAS, ATP1B1, ADH5, ABI2, ABCG1, RALB, PIP, LOX, PFDN2, UXS1, RPS8, GSTM3, ITPA, SLC26A2, CDC42BPB, DPP4, NT5E, EIF6, SLC39A10, CA12, ANXA6, ENO2, PHLDA1, TUBA4A, CLEC11A, RAB3B, CXCL6, EEF2, DNAJA2, TGFB2, FUT8, CHST14, PPP2R1A, PDCD10, ITGA10, CTSB, PHGDH, CALHM5, YKT6, ANXA1, FBLN2, PLXNA1, SLC3A2, GOLGA7, SQSTM1, TAGLN2, PPP2R2A, CXCL12, STX4, CDCP1, PI4KA, PAFAH1B1, RFTN1, USP47, ATP6V0D1, TRIP6, ITGAV, LAMA4, HSP90AA1, PCMT1, UAP1, PLAU, COL6A2, PHPT1, MATN3, SLC7A5, B4GALT3, PAICS, EPB41L2, RPL3, MGRN1, PTPN11, RPSA, GPC6, MPZL1, HRAS, CFL2, STIP1, PLXNB2, RPL22, BRK1, DCD, EDIL3, XPO1, CTHRC1, RNH1, ABI3BP, AZGP1, COTL1, ERBIN, DIP2A, APLP2, STX3, ANXA3, RHOC, ILF3, CCT6A, CAPZA1, DSG2, LYPLA1, ABI1, TPM1, CD9, IPO5, PSMA7, BMP1, TCP1, IL17RA, CCT2, COL16A1, TIMP2, TUBB4A, MYO1C, PNP, THBS4, ARHGDIB, CAPZA2, CALR, PSMD5, TSPAN14, TAOK1, LAMC1, INPP5A, SLC31A1, ITGB1, DBNL, PDXK, COPS4, TSPAN4, CAPN2, ATP1B3, PLXNA2, GALNT2, UBASH3B, RP2, WNT5A, SDF4, RHOA, PSMC1, B4GALT5, ABCA1, RBP4, PDIA6, TCIRG1, TNS1, HAPLN1, SLC1A5, FBLIM1, GNB4, C3, EPB41L5, PFN1, VCL, RAB5A, MAN1A1, AXL, ACTR1A, HINT1, SLC7A2, RPL12, RAP1GDS1, FAS, AP2B1, PLXND1, VPS29, ADI1, ACTN1, FARSA, ADAM9, GNA11, MAPK1, AIMP1, NUMB, FRAS1, PDLIM5, ESD, COL18A1, LOXL1, TPM4, CAPZB, TUBB6, EPHB2, S100A7, EIF3M, NIBAN2, GNAS, AHNAK, PLEKHB2, DNASE1L1, RGS20, STXBP3, FSCN1, RTRAF, JAM3, ITGB5, SLC30A1, XRCC5, FMNL3, TNIK, TTLL12, MOXD1, RPS16, MYOF, MYH10, LAMTOR2, MAP1B, HGF, STK38, ALDH9A1, PEA15, PTBP1, VPS4B, PRDX6, PRPF19, PLXDC2, SNAP29, G3BP1, NIBAN1, CD200, VTN, SH3BGRL3, PRDX1, ARCN1, TYMP, EIF3H, RANBP1, SEC31A, CD14, RPL18A, S100A16, RPS27L, ARPC4, EIF1, ATRN, VTA1, TENM3, SLC5A6, PABPC1, PSAP, SLC39A6, LIPG, PPIA, TPST1, BANF1, TIPRL, WARS1, LAMA5, PTPRF, CCM2, PSMC3, PSAT1, PSMA2, TPT1, EMILIN1, MATN2, VANGL1, FLNA, SDC4, COMMD9, JUP, BGN, USP5, TXNRD1, VPS28, STX7, TOR1B, NSF, S100A13, DENR, CD46, MMP14, FGG, SRGAP2, CHMP6, S100A10, VPS37C, FZD6, EIF4H, LGALS3, GNAQ, AP2M1, CA2, GLIPR2, KCTD12, GALNT6, RPL30, NAPA, RAB8A, CDC50A, PTK7, FARP1, CXADR, RPS17, PLOD1, PLSCR1, SRSF3, CAVIN1, PSME2, FBLN1, NPTN, RPS20, UNC5B, SLC44A2, FKBP10, HHIP, PSMD9, RPL36, PSMA5, ITGA4, ALDOA, LTBP2, SIRPA, ACVR1, PSD3, GDI1, NUDC, CLIC4, LUM, CD59, NEDD8, SLC43A3, KPNB1, YWHAQ, SRGN, TXNIP, RHBDF1, PSMD11, SLC7A1, GNAI3, COL5A2, RPS13, VPS25, MAN2A1, AEBP1, RAB22A, P4HB, ADGRL4, ABCE1, STAM2, ADSL, GOT1, TMEM132A, APOM, EIF2S1, SVEP1, CCT3, DCN, ARHGAP1, BOLA2, GLIPR1, ELOC, RPS6, GPRC5A, THBS2, ATIC, MITD1, ARHGDIA, TNFAIP6, CAD, RASA3, NPR2, DSP, NAP1L1, XXYLT1, ZYX, LYPLA2, CDH13, NOTCH3, RPS4X, CLSTN1, COL3A1, RPS3, DAAM1, TMSB10, RPS12, IL1RAP, TSPAN9, PSMA1, VIM, MAP4K4, RAC2, GAS6, TBCB, TRIP10, EPN1, GCLM, CD99, CSF1, GALK1, SERPINH1, MINK1, RPL10A, ITCH, CCN1, VASP, PYGB, APP, TUBB2A, EFCAB7, UEVLD, SLC16A1, CHMP4B, CLTA, FAT4, ANXA7, WASF2, PGD, RPL9, CDC42, PSME3, RAB34, MFGE8, BROX, IST1
